Paper: PMC3002909
Source: Rummagene, which extracts columns of genes from supplementary tables. Genes are given as human symbols even where the study used another organism, and not in the table's order.

Column: 1756-8722-3-46.nxml--miR-15a_target
Caption: Among the candidate targets of miR-15a chosen for experimental validation were PIM1, CDC25A, BCL2L2, WNT**3**  Target validation for miR-214PIM1RASSF5BAXBIKNEO1ING4ACVR1B
Genes (7): BCL2L2, CDC25A, FGF7, LRP6, PIM1, SMAD7, WNT3A

Column: 1756-8722-3-46.nxml--miR-214_target
Caption: Among the candidate targets of miR-15a chosen for experimental validation were PIM1, CDC25A, BCL2L2, WNT**3**  Target validation for miR-214PIM1RASSF5BAXBIKNEO1ING4ACVR1B
Genes (7): ACVR1B, BAX, BIK, ING4, NEO1, PIM1, RASSF5
